Paper: PMC9936134 (part 1 of 2)
Gene lists read by software from the paper's tables and supplementary files (Rummagene). Names were converted to human gene symbols, whatever the organism studied; row order is not kept.

Column: 12864_2023_9157_MOESM2_ESM.xlsx-THCA-id
Caption: better than that of the comparison algorithms in all datasets: 0.495307 (BRCA), 0.303148 (THCA), 0.4164**2**  Additional file 2: Table S2. The modules obtained by GMIGAGO of the six datasets. A sheet contains the result of a dataset. Rows denote genes, columns denote modules, and elements satisfy Formula 10
Genes (2402): AAK1, AASS, ABCA10, ABCA13, ABCA4, ABCA6, ABCA8, ABCB9, ABCC3, ABCC4, ABCC6, ABCC8, ABCC9, ABCG4, ABHD1, ABHD17C, ABI3BP, ABLIM3, ABR, ABTB2, ABTB3, ACACB, ACADSB, ACAP1, ACHE, ACKR2, ACOT11, ACOT7, ACP3, ACP5, ACSM1, ACSM5, ACTN1, ACTRT3, ADAM11, ADAM12, ADAM22, ADAM33, ADAMTS10, ADAMTS12, ADAMTS17, ADAMTS2, ADAMTS3, ADAMTS5, ADAMTS6, ADAMTS7, ADAMTS9, ADAP2, ADAT2, ADGRA3, ADGRE2, ADGRF3, ADGRG2, ADGRV1, ADHFE1, ADM, ADM2, ADORA1, ADPRHL1, ADRA1B, ADRA2A, ADRA2C, ADRB2, ADTRP, AFF2, AGBL2, AGBL4, AGPAT4, AGT, AHNAK2, AIF1L, AJAP1, AK1, AK5, AK7, AKAP12, AKAP19, AKAP3, AKAP6, AKR1C1, AKR1C2, AKR1C3, AKR1E2, AKR7A3, ALDH1A1, ALDH1A3, ALDH1B1, ALDH1L2, ALDH3B1, ALDH4A1, ALDOC, ALG11, ALOX5, ALPL, AMIGO2, AMOT, ANGPT4, ANGPTL1, ANGPTL4, ANK1, ANK2, ANK3, ANKDD1A, ANKDD1B, ANKRD24, ANKRD29, ANKRD33B, ANKRD35, ANKRD36C, ANKRD37, ANKRD46, ANKRD53, ANKRD65, ANKRD9, ANKS1B, ANLN, ANO5, ANO7, ANPEP, ANTXR1, AOAH, AP1S3, APBA1, APBA2, APLN, APLNR, APLP1, APOBEC3H, APOC1, APOD, APOE, APOM, AQP3, AR, ARAP2, ARAP3, ARHGAP15, ARHGAP19, ARHGAP20, ARHGAP23, ARHGAP24, ARHGAP28, ARHGAP6, ARHGAP8, ARHGEF28, ARHGEF33, ARHGEF37, ARHGEF38, ARHGEF4, ARK2C, ARL17A, ARL17B, ARL4A, ARMC2, ARMH1, ARMH4, ARSJ, ARSK, ARTN, ASB12, ASB14, ASB2, ASCL2, ASF1B, ASGR1, ASIC1, ASPA, ASPG, ASPH, ASPNAT, ASPRV1, ATF3, ATF7IP2, ATG9B, ATP10A, ATP10D, ATP11A, ATP2C2, ATP7B, ATP8A2, ATP8B4, ATXN7L1, AUTS2, AVPR1A, AXIN2, B3GALNT2, B3GAT1, B3GNT7, B3GNT8, B4GALNT3, B4GALT6, BAALC, BAG2, BAIAP3, BANK1, BATF3, BBC3, BBLN, BBOF1, BBOX1, BCAT1, BCL11B, BCL2, BCL2L11, BCO2, BDKRB2, BEAN1, BEX1, BFSP1, BHMT2, BICC1, BICD1, BICDL2, BID, BLACAT1, BMAL1, BMAL2, BMERB1, BMP1, BMP2, BMP8A, BMP8B, BMPER, BNIPL, BORA, BRCA2, BRINP1, BRIP1, BRME1, BRSK1, BSN, BST1, BUB1, BUB1B, C10orf143, C10orf95, C11orf65, C12orf60, C14orf132, C15orf62, C16orf46, C16orf54, C16orf86, C17orf107, C19orf33, C1QL4, C1QTNF12, C1QTNF2, C1QTNF3, C1QTNF6, C1QTNF7, C1R, C1S, C1orf116, C1orf216, C1orf226, C1orf74, C2, C2CD4C, C3orf52, C3orf80, C5AR2, C5orf63, C6orf163, C7, C8orf48, C9orf43, CA12, CA13, CA2, CAB39L, CABLES1, CABP1, CABYR, CACNA1C, CACNA1D, CACNA1H, CACNA1I, CACNA2D1, CACNA2D3, CACNA2D4, CACNB1, CACNB4, CAMK1D, CAMK2N1, CAMK4, CAPN11, CAPN12, CAPS2, CARD14, CARD9, CARMIL2, CARMIL3, CARNS1, CASQ2, CASTOR2, CASZ1, CATIP, CATSPER1, CATSPERE, CAVIN2, CBARP, CBR3, CBX2, CCDC110, CCDC117, CCDC121, CCDC126, CCDC13, CCDC136, CCDC138, CCDC146, CCDC148, CCDC15, CCDC152, CCDC163, CCDC170, CCDC171, CCDC180, CCDC181, CCDC184, CCDC30, CCDC40, CCDC68, CCDC74A, CCDC74B, CCDC78, CCDC81, CCDC87, CCDC88C, CCDC9B, CCL14, CCL2, CCL28, CCL4, CCM2, CCN3, CCNB3, CCND1, CCNI2, CCNP, CCP110, CCR1, CCR10, CCR7, CCSER1, CCT6B, CD109, CD163L1, CD226, CD247, CD276, CD300LF, CD302, CD33, CD36, CD38, CD3D, CD3E, CD3G, CD48, CD55, CD6, CD69, CD72, CD79A, CD8A, CD8B, CD96, CDA, CDADC1, CDC14B, CDC25A, CDC42BPG, CDC42EP1, CDC42EP2, CDC42EP3, CDC42EP5, CDC45, CDC6, CDH11, CDH13, CDH16, CDH2, CDH23, CDH24, CDH3, CDH4, CDH6, CDHR3, CDKL1, CDKN2A, CDKN2B, CDNF, CDON, CDR2L, CDT1, CELF4, CENPF, CENPK, CENPM, CENPU, CEP126, CEP152, CEP19, CEP43, CEP85L, CERS1, CES3, CFAP157, CFAP184, CFAP221, CFAP43, CFAP45, CFAP46, CFAP54, CFAP57, CFAP58, CFAP69, CFAP92, CFAP96, CFAP99, CFB, CFD, CFI, CGNL1, CHAD, CHAF1B, CHD7, CHGB, CHIA, CHIT1, CHODL, CHST11, CHST2, CHST6, CIART, CILP2, CIT, CITED1, CITED2, CKLF, CKLF-CMTM1, CKS2, CLCNKB, CLDN1, CLDN11, CLDN8, CLDN9, CLEC4E, CLEC7A, CLIP3, CLMN, CLMP, CLSTN2, CLTCL1, CLUL1, CMKLR1, CMTM3, CNBD2, CNFN, CNIH2, CNIH3, CNKSR3, CNTLN, CNTNAP1, CNTNAP2, COBL, COL13A1, COL17A1, COL1A1, COL23A1, COL27A1, COL28A1, COL4A6, COL5A1, COL5A3, COL7A1, COL8A1, COL8A2, COL9A2, COL9A3, COLEC11, COLEC12, COPZ2, CORO2A, CORO2B, COX4I2, COXFA4L2, COXFA4L3, CPAP, CPEB3, CPEB4, CPED1, CPM, CPS1, CPT1B, CPT1C, CPXM1, CPXM2, CRABP2, CRACDL, CRACR2A, CRACR2B, CREB5, CRELD2, CRHBP, CRHR2, CRISPLD1, CRISPLD2, CRLF1, CRTAC1, CRYAB, CRYBB3, CRYBG2, CRYBG3, CSGALNACT1, CSMD2, CSPG4, CSPG5, CSPP1, CSRP2, CST6, CTH, CTHRC1, CTSC, CTSH, CTSS, CTSV, CTTNBP2, CTXN1, CTXND1, CUZD1, CX3CL1, CXCL12, CXCL14, CXCL8, CXXC4, CYB5R5, CYP17A1, CYP1A2, CYP1B1, CYP27B1, CYP2S1, CYP2U1, CYP3A5, CYP46A1, CYP7B1, CYSLTR2, CYSRT1, CYTH3, CYTIP, DAAM2, DACT1, DAGLA, DAPK1, DAPK2, DCAF17, DCDC1, DCHS2, DCLK1, DCN, DCST2, DCUN1D3, DDB2, DDR2, DDTL, DENND2A, DENND6A, DEPDC1B, DEPTOR, DGCR6, DGKG, DGKH, DGKI, DIAPH3, DIO1, DIO2, DIP2C, DIRAS1, DIRAS3, DISP2, DIXDC1, DLEC1, DLG2, DLG4, DLK2, DLL4, DLX5, DMD, DMGDH, DNAAF1, DNAAF8, DNAH11, DNAH6, DNAH7, DNAH9, DNAI4, DNAI7, DNAJB4, DNAJC27, DNAL1, DNALI1, DNASE1L2, DNASE1L3, DNHD1, DNM1, DNM3, DOC2B, DOCK9, DOK5, DOK7, DPP4, DPY19L1, DPY19L2, DRAM1, DRAXIN, DRC2, DRC8, DRC9, DRD4, DRICH1, DSC2, DSEL, DTL, DTX4, DUSP15, DUSP19, DUSP4, DUSP5, DUSP6, DYNC1I1, DYNC2H1, DYNLRB2, DYRK3, DYSF, DZANK1, DZIP1L, DZIP3, E2F1, EAF2, EBF4, EBI3, ECEL1, ECM1, ECM2, ECT2L, EDA2R, EDARADD, EDIL3, EEF1A2, EFCAB12, EFCAB6, EFEMP1, EFHC2, EFNA3, EFNA5, EFNB3, EFS, EGF, EGLN3, EGR2, EGR3, EHBP1L1, EIF5A2, ELAPOR1, ELAPOR2, ELF3, ELF4, ELFN1, ELL2, ELMO1, ELOVL2, ELOVL4, ELOVL6, EMILIN2, EML1, EML6, EMSY, ENC1, ENDOD1, ENKUR, ENO4, ENOX1, ENPEP, ENPP1, ENPP3, ENTPD1, ENTPD2, ENTPD8, EPB41L2, EPB41L3, EPB41L5, EPHA3, EPHA4, EPHB1, EPHB3, EPHX4, EPM2A, EPOP, EPPK1, EPS8, ERBB3, ERBB4, ERCC6L, ERCC6L2, ERFE, ERO1B, ERP27, ERVMER34-1, ESM1, ESR2, ESRRG, ETFBKMT, ETHE1, ETNK2, ETV1, ETV4, ETV5, ETV7, EVA1A, EVPL, EXTL1, EYA2, EZH2, F10, F12, F2R, F5, FA2H, FAHD2A, FAHD2B, FAM107B, FAM110A, FAM111B, FAM124A, FAM131C, FAM13C, FAM149A, FAM151A, FAM161A, FAM167A, FAM169A, FAM171A2, FAM171B, FAM186B, FAM20A, FAM227A, FAM234B, FAM24B, FAM3D, FAM43A, FAM53A, FAM78B, FAN1, FANCA, FANCI, FAP, FARP2, FAT2, FAT4, FAXC, FAXDC2, FBLN1, FBLN2, FBLN5, FBLN7, FBN3, FBXL18, FBXO15, FBXO2, FBXO27, FBXO30, FBXO36, FBXO41, FBXO48, FCGBP, FCGR2A, FCGR3A, FCHO1, FCMR, FCN1, FCN3, FCRLB, FERMT1, FEZ1, FGD2, FGF1, FGF13, FGF2, FGFBP3, FGFR2, FGFR3, FGFR4, FGL2, FHDC1, FHL1, FHL2, FHL3, FHOD1, FHOD3, FJX1, FLNC, FLRT2, FLRT3, FLVCR2, FMO5, FMOD, FN1, FNDC4, FOLH1, FOSB, FOXD2, FOXF2, FOXRED2, FOXS1, FRAS1, FREM2, FRK, FRMD3, FRMD4A, FRMPD3, FRY, FST, FSTL3, FTCDNL1, FUT1, FUT2, FXYD5, FXYD6, FYB1, FZD5, FZD8, G0S2, G2E3, GAB2, GABBR2, GABPB2, GABRB2, GABRB3, GABRD, GADD45G, GAL3ST4, GALE, GALNT17, GALNT7, GAREM2, GARIN1A, GARIN5A, GARNL3, GAS1, GAS2, GAS2L3, GASK1A, GATM, GBP1, GCNT4, GCSAM, GCSH, GDF15, GFAP, GFOD2, GFPT2, GFRA2, GGCT, GGN, GHR, GHRL, GIMAP5, GINS1, GINS2, GIPC2, GIPC3, GIPR, GJA4, GJA5, GJC1, GK, GLI3, GLIPR1L2, GLIS3, GLRB, GLT1D1, GLT8D2, GLTPD2, GNA14, GNA15, GNAI1, GNAL, GNAO1, GNG4, GNL3L, GNLY, GNMT, GOLGA7B, GOLGA8N, GOLT1A, GP1BA, GPAM, GPAT3, GPD1, GPM6A, GPM6B, GPR132, GPR135, GPR137C, GPR153, GPR155, GPR161, GPR162, GPR173, GPR183, GPR37L1, GPR4, GPR83, GPR85, GPRC5B, GPRIN1, GPSM1, GPT, GRAMD1B, GRAMD2A, GRAP2, GRB10, GRB7, GREB1, GRHL1, GRIK3, GRIK4, GRIN2C, GRIN2D, GRIP1, GRK1, GSDMB, GSTM3, GTF2H2, GTF2H2C, GTF2H4, GTF2IRD2, GUCY1B1, GUCY2D, GULP1, GVQW3, GZMM, H2AC25, HACD1, HAGHL, HAP1, HAS3, HBA2, HBB, HDAC4, HDAC9, HEATR4, HELB, HELLS, HES4, HES6, HESX1, HEY1, HEY2, HGD, HGF, HHIPL1, HIC2, HIF3A, HIGD1B, HIP1, HIPK4, HIVEP3, HK3, HKDC1, HLA-DQB2, HLA-G, HLF, HLX, HMCN2, HOXA3, HOXB6, HPCA, HPCAL4, HPD, HPGDS, HPN, HPSE, HR, HRH1, HRK, HROB, HS3ST3B1, HSD11B2, HSD17B6, HSD3B7, HSPA12A, HSPA2, HSPB6, HSPB7, HSPB8, HTRA3, HYCC1, HYCC2, HYDIN, HYKK, IBA57, ICAM1, ICAM5, IER5, IER5L, IFITM10, IFT70A, IFTAP, IGF2, IGF2BP2, IGFALS, IGFBP2, IGFBP3, IGFBP6, IGSF3, IGSF6, IGSF9, IGSF9B, IHO1, IKZF1, IKZF3, IL16, IL17D, IL17RD, IL18, IL18R1, IL1RAP, IL1RN, IL20RA, IL23A, IL24, IL33, IL4I1, IL7, IL7R, IMPA2, INF2, ING3, INHA, INHBA, INHBB, INKA1, INSR, INSYN1, INSYN2A, IP6K3, IPCEF1, IQCH, IQCN, IQGAP2, IQGAP3, IQSEC3, IRAG2, IRAK2, IRF5, IRF8, IRS1, ISG20, ISLR2, ISM1, ISYNA1, ITGA10, ITGA11, ITGA2, ITGA2B, ITGA7, ITGA8, ITGAL, ITGAM, ITGB1BP2, ITGB4, ITIH3, ITK, ITPKA, ITPR1, IYD, JAG2, JAK3, JHY, JPH1, JRK, KANTR, KATNAL2, KBTBD11, KBTBD8, KCNA5, KCNAB1, KCNAB3, KCNE2, KCNH3, KCNIP3, KCNIP4, KCNJ2, KCNK2, KCNK6, KCNMB1, KCNMB3, KCNN2, KCNN3, KCNN4, KCNQ3, KCNQ5, KCNS3, KCNV1, KCP, KDELR3, KEL, KHDRBS3, KIAA1328, KIAA1549, KIAA1614, KIF12, KIF17, KIF19, KIF1A, KIF21B, KIF23, KIF24, KIF26B, KIF4A, KIF6, KIZ, KL, KLB, KLC3, KLF15, KLHDC7B, KLHDC8A, KLHL17, KLHL3, KLHL30, KLHL32, KLHL6, KLHL8, KLKB1, KLLN, KLRD1, KLRG1, KLRG2, KNOP1, KNTC1, KRT19, KRT80, KSR1, KSR2, KY, L3MBTL4, LAD1, LAG3, LAMA2, LAMB3, LAMP3, LASP1NB, LAYN, LBX2, LCA5L, LCN2, LDB3, LDHD, LDLRAD3, LEAP2, LEKR1, LEMD1, LENG9, LEPR, LETM2, LGALS2, LGALS3, LGI2, LGI3, LGI4, LGR6, LHX4, LHX6, LIFR, LILRA2, LILRA6, LIMK1, LIN7A, LINGO1, LINGO4, LIPH, LIPT2, LMNTD2, LMO3, LMOD1, LOC102724197, LONRF2, LONRF3, LOXL2, LPAR1, LPAR5, LPL, LRAT, LRATD1, LRFN1, LRG1, LRIG1, LRP2, LRP4, LRP8, LRRC10B, LRRC2, LRRC25, LRRC51, LRRC7, LRRC75A, LRRCC1, LRRIQ1, LRRK2, LRRN3, LSP1, LST1, LTBP1, LTF, LTK, LURAP1L, LY6E, LYPD5, LYVE1, LZTS1, M1AP, MACC1, MACROD2, MAD2L2, MADCAM1, MAFB, MAGI2, MAK, MALL, MAMDC2, MAMLD1, MAN1A1, MANEAL, MAOB, MAP1A, MAP2K6, MAP3K6, MAP3K8, MAP6, MAP7D3, MAPDA, MAPK12, MAPK4, MAPK8IP1, MAPK8IP2, MAST1, MAST3, MATCAP2, MATN2, MATN3, MB, MBOAT2, MCAM, MCF2L2, MCM10, MCM4, MCOLN3, MCTP1, MCTP2, MCUB, MDFI, MDGA1, MDH1B, MDK, ME1, ME3, MECOM, MEF2B, MEI1, MEIS1, MEIS2, MEIS3, MELTF, MEOX2, MET, METTL8, MEX3A, MFAP2, MFAP3L, MFAP4, MFGE8, MGAT3, MICAL2, MICAL3, MICALL2, MID1, MILR1, MIPOL1, MKRN2OS, MLF1, MLLT11, MLLT3, MLXIPL, MMP11, MMP16, MMP24, MMP25, MMRN1, MND1, MNS1, MOB3B, MOCOS, MOK, MORN3, MPHOSPH9, MPPED2, MPZL2, MRC2, MREG, MRGPRF, MROH6, MROH7, MS4A14, MSC, MSI1, MSR1, MSRB3, MST1R, MSX2, MT1F, MT1G, MT1M, MTARC1, MTARC2, MTERF4, MTHFD1L, MTMR11, MTMR4, MTMR7, MTSS1, MTSS2, MTUS1, MUC1, MUC20, MUC4, MVP, MXRA8, MYBL1, MYCBPAP, MYCL, MYCN, MYEF2, MYH11, MYH3, MYH7B, MYL11, MYLK4, MYO1G, MYO3B, MYO9A, MYOM1, MYOM3, MYOZ3, MYRF, MYRIP, MYZAP, N4BP2, N4BP3, NAALAD2, NAB2, NALCN, NALF1, NALF2, NAPSA, NBEAL1, NBPF19, NCAM1, NCF1, NCMAP, NDC80, NDRG4, NEB, NECAB1, NECTIN1, NECTIN4, NEGR1, NEK1, NEK11, NEK5, NELL2, NETO2, NEURL1, NEURL1B, NEXN, NFAM1, NFASC, NFATC1, NFATC2, NFATC3, NFE2L3, NGFR, NHLRC4, NHS, NHSL1, NHSL2, NIBAN3, NICOL1, NID1, NIM1K, NKAIN4, NKD2, NKX3-1, NMNAT3, NOCT, NOD1, NOL4L, NOS1AP, NOS3, NOTCH3, NOX1, NOX4, NPAS1, NPC2, NPDC1, NPR3, NPTX2, NPTXR, NR1D1, NR2E3, NR4A1, NR4A2, NR4A3, NRARP, NRCAM, NRG1, NRG2, NRIP1, NRP2, NRROS, NRXN2, NSG1, NTM, NTN1, NTRK3, NUAK2, NUDT17, NUDT7, NUP62CL, NUPR1, NUSAP1, NXN, NYAP1, OAZ3, OGDHL, OLFM1, OLFM2, OLFML1, OPHN1, OR51E1, ORC6, OSBPL10, OSBPL1A, OSBPL6, OSCAR, OTOS, OXTR, P2RY6, P3H2, P3H3, P4HA2, P4HA3, PABPC3, PABPC4L, PABPC5, PACRG, PACSIN1, PAIP2B, PAK6, PALM, PALM3, PALS2, PAMR1, PANK1, PAOX, PAPPA, PAPSS2, PAQR3, PAQR4, PAQR6, PASK, PATL2, PAX6, PAX9, PBK, PBX4, PC, PCDH12, PCDH17, PCDH9, PCDHB14, PCDHB16, PCDHB2, PCDHB4, PCDHB7, PCDHGA10, PCDHGA11, PCED1B, PCLAF, PCLO, PCNX2, PCOLCE2, PCSK2, PCSK4, PCSK6, PDE10A, PDE1C, PDE3B, PDE4B, PDE4C, PDE4D, PDE5A, PDE9A, PDGFA, PDLIM3, PDLIM4, PDLIM7, PDPN, PDZD2, PDZD4, PDZD7, PEAR1, PEG3, PELI1, PELI2, PFKFB2, PGAP4, PGBD4, PGCKA1, PGF, PGM5, PHEX, PHF20L1, PHLDA2, PHLDA3, PHLDB2, PHLPP2, PHOSPHO2, PHYHIP, PIANP, PIEZO2, PIH1D2, PIK3CG, PIK3R2, PIK3R6, PIMREG, PIP5KL1, PIR, PITPNM2, PIWIL4, PJVK, PKD1L1, PKDCC, PKIA, PKIB, PKMYT1, PLA1A, PLA2G7, PLA2R1, PLAC9, PLAG1, PLAGL1, PLAU, PLAUR, PLB1, PLCD3, PLCD4, PLCH1, PLCL1, PLCL2, PLEKHA6, PLEKHD1, PLEKHG1, PLEKHG2, PLEKHG4, PLEKHG5, PLEKHH1, PLEKHH2, PLEKHM3, PLEKHN1, PLK2, PLK3, PLN, PLPP2, PLSCR4, PLXDC1, PLXNA3, PLXNC1, PLXND1, PMAIP1, PMEPA1, PNMA3, PNP, PODN, POLE2, POLI, POMC, PON3, POPDC1, POSTN, POU2AF1, POU2AF3, POU2F2, POU2F3, PPARG, PPARGC1A, PPEF1, PPFIA4, PPIL6, PPM1L, PPM1N, PPP1R12B, PPP1R16B, PPP1R1B, PPP1R36, PPP1R3G, PPP2R2B, PRAM1, PRDM1, PRDM11, PRDM16, PRDM5, PRDM6, PRELID2, PRELID3A, PRELP, PREX2, PRICKLE1, PRICKLE2, PRKAA2, PRKAR2B, PRKCA, PRKCE, PRKCQ, PRKD1, PRKG1, PRKN, PRKX, PRMT3, PRMT9, PROB1, PROS1, PROX1, PRR15, PRR19, PRR36, PRR7, PRRT2, PRRX1, PRSS23, PRTG, PSD, PSD3, PSORS1C1, PTCH1, PTCH2, PTCHD4, PTGDS, PTGER3, PTGIS, PTK6, PTN, PTP4A3, PTPN4, PTPRC, PTPRE, PTPRO, PTPRR, PTPRU, PTX3, PWWP3B, PXDN, PYCARD, PYGM, PYGO1, QPCT, QRICH2, QSOX1, RAB15, RAB23, RAB27A, RAB37, RAB3IL1, RAC3, RAD9B, RADIL, RADX, RAET1E, RAET1G, RALGAPA1, RALGPS1, RAMP1, RANBP10, RAP1GAP, RAPGEF5, RAPGEFL1, RAPH1, RARB, RASAL2, RASD2, RASGEF1A, RASGEF1B, RASGRF1, RASGRP2, RASL11A, RASSF6, RAVER2, RBM11, RBM14-RBM4, RBMXL1, RBP5, RC3H1, RCAN1, RCAN2, RCOR2, RDH12, RDH5, RECK, REEP1, REEP2, RELL1, RELT, RENBP, RFX8, RFXAP, RGMA, RGS11, RGS16, RGS2, RGS4, RGS9, RHBDL1, RHBDL2, RHCE, RHOBTB3, RHOH, RHOV, RIBC1, RILPL1, RIMBP2, RIMKLA, RIMS3, RIMS4, RIN1, RINL, RIPOR3, RIPPLY3, RMI2, RNASE4, RNF144A, RNF150, RNF157, RNF175, RNF180, RNF182, RNF212B, RNF224, RNF24, RNF32, RNF39, RNFT2, ROBO3, ROM1, ROR1, RPGR, RPS6KA5, RPS6KA6, RPS6KL1, RRAD, RSPH1, RSPH4A, RSPO4, RTN1, RTN2, RTN4R, RTTN, RUNDC3A, RUNDC3B, RUNX1, RUNX1T1, RUNX2, RUNX3, RXRG, RYR1, RYR2, S100A1, S100A2, S100A3, S100A5, S1PR2, S1PR5, SACS, SAMD1, SAMD11, SAMD14, SAMD15, SAMD4A, SAMD5, SAPCD2, SARM1, SATB2, SAXO2, SBSPON, SCAND3, SCD, SCEL, SCG5, SCIN, SCML2, SCN1B, SCN3B, SCN4B, SCN8A, SCNN1B, SCUBE2, SCUBE3, SDC3, SDC4, SDK1, SDK2, SDS, SEC14L2, SEC14L5, SEC14L6, SEL1L3, SELE, SEMA3F, SEMA4C, SEMA5B, SEMA6A, SEMA6B, SEMA6D, SENP8, SEPTIN1, SEPTIN3, SERHL2, SERINC2, SERPINA1, SERPINF1, SERTAD4, SESN3, SETBP1, SETDB2, SEZ6L2, SFMBT1, SFTPB, SFXN2, SGCD, SGIP1, SGK2, SGO2, SGPP2, SH2D4A, SH3BGR, SH3BP1, SH3BP5, SH3RF1, SH3TC2, SHANK2, SHBG, SHC3, SHC4, SHF, SHISAL2A, SHPRH, SHROOM1, SHROOM4, SIDT1, SIGLEC1, SIGLEC11, SIGLEC9, SIPA1L2, SIRAL2, SIRT4, SIT1, SKA3, SKOR1, SLA, SLA2, SLAMF6, SLC10A7, SLC12A2, SLC12A5, SLC13A4, SLC14A1, SLC16A12, SLC16A2, SLC16A5, SLC16A7, SLC17A9, SLC19A1, SLC19A2, SLC1A1, SLC1A5, SLC22A23, SLC22A4, SLC23A1, SLC24A3, SLC25A15, SLC25A25, SLC25A33, SLC25A34, SLC25A45, SLC25A53, SLC26A4, SLC26A7, SLC27A2, SLC29A4, SLC2A13, SLC2A9, SLC30A2, SLC34A2, SLC35E3, SLC35F2, SLC35F3, SLC38A11, SLC43A1, SLC43A3, SLC44A4, SLC45A1, SLC46A1, SLC47A1, SLC4A4, SLC52A1, SLC52A3, SLC5A2, SLC60A1, SLC67A1, SLC6A16, SLC6A4, SLC7A6, SLC9A5, SLC9A9, SLC9B1, SLCO4C1, SLFN12L, SLIT1, SLITRK4, SLMAP, SLPI, SMAD9, SMAGP, SMIM1, SMIM10, SMIM10L2A, SMIM10L2B, SMIM8, SMOC2, SMPD3, SNAI1, SNCA, SNED1, SNORC, SNX25, SOD3, SORBS1, SORBS2, SOWAHA, SOWAHB, SOX15, SOX4, SOX5, SOX8, SP140, SPAAR, SPACDR, SPAG4, SPAG5, SPATA13, SPATA17, SPATA18, SPATA25, SPC24, SPECC1, SPEF1, SPEF2, SPHK1, SPINK2, SPINT1, SPIRE2, SPMIP1, SPOCK1, SPOCK2, SPON2, SPP1, SPRED3, SPRY4, SPTB, SPTBN2, SPX, SRCIN1, SREBF1, SRF, SRGAP2, SRL, SRPX, SRPX2, SRRM3, SRXN1, SSC4D, SSTR2, ST8SIA1, ST8SIA4, STARD13, STBD1, STC2, STEAP2, STEAP3, STING1, STK32A, STK32B, STKLD1, STON2, STOX2, STRA6, STRIP2, STX1B, STX2, SUCNR1, SULT1A2, SULT1B1, SULT1C2, SULT2B1, SUSD1, SUSD4, SUSD5, SV2A, SVOPL, SYBU, SYCE1L, SYCE3, SYDE2, SYNDIG1, SYNDIG1L, SYNE1, SYNE3, SYNGR1, SYNM, SYNPO2, SYP, SYPL2, SYT1, SYT12, SYT7, SYT9, SYTL1, SYTL2, SYTL3, SYTL4, TACC2, TACSTD2, TAF1A, TAF4B, TAFA2, TAGAP, TAL1, TANC2, TAPT1, TAS1R3, TBC1D2, TBC1D32, TBC1D4, TBX18, TBX21, TBX6, TBXA2R, TBXAS1, TC2N, TCEAL2, TCEANC, TCF7L1, TCIM, TCP10L, TCP11L2, TDRD10, TDRD12, TDRD6, TDRD9, TEAD4, TECTA, TEDC2, TEKT2, TEKTIP1, TENM1, TENM3, TENM4, TENT5B, TENT5C, TESC, TESPA1, TET3, TEX14, TEX22, TFAP2E, TFCP2L1, TFF3, TFPI, TGFA, TGFB1, TGFB1I1, TGFB2, TGFBI, TGFBR1, TGFBR3, TGM1, TGM2, THAP9, THEM5, THRB, THRSP, THSD7A, TIAM1, TIAM2, TIGD7, TIMP1, TIMP3, TINCR, TIPE1, TIPE3, TK1, TLCD1, TLCD2, TLE1, TLE4, TLL1, TLN2, TLR2, TLR3, TMC5, TMC6, TMC7, TMC8, TMEM100, TMEM108, TMEM117, TMEM119, TMEM120B, TMEM121B, TMEM130, TMEM132A, TMEM132B, TMEM132E, TMEM139, TMEM154, TMEM158, TMEM163, TMEM164, TMEM170B, TMEM171, TMEM178A, TMEM178B, TMEM184A, TMEM198, TMEM200A, TMEM200B, TMEM217, TMEM218, TMEM220, TMEM232, TMEM255B, TMEM267, TMEM41A, TMEM44, TMEM45A, TMEM47, TMEM71, TMEM74B, TMEM79, TMIGD3, TMOD1, TMPRSS13, TMPRSS3, TMPRSS4, TMPRSS5, TMPRSS9, TMT1B, TNC, TNFAIP3, TNFAIP8, TNFRSF10A, TNFRSF10B, TNFRSF10C, TNFRSF11A, TNFRSF11B, TNFRSF12A, TNFRSF18, TNFRSF19, TNFRSF21, TNFRSF25, TNFRSF4, TNFRSF8, TNFSF15, TNFSF4, TNIK, TNNC2, TNNI1, TNS3, TNXB, TOB1, TOP2A, TOP6BL, TOR4A, TOX, TP53INP2, TP53TG5, TP63, TP73, TPD52L1, TPH1, TPO, TPPP, TPRG1, TPX2, TRABD2A, TRABD2B, TRAF3IP3, TRAF6, TRAM2, TREM1, TREM2, TRERF1, TREX2, TRIM14, TRIM17, TRIM22, TRIM31, TRIM36, TRIM45, TRIM46, TRIM47, TRIM54, TRIM58, TRIM59, TRIM66, TRIM7, TRIM9, TRMT10A, TRMT9B, TRO, TRPC4, TRPC6, TRPM6, TRPV3, TSHZ2, TSHZ3, TSNAXIP1, TSPAN11, TSPAN2, TSPAN33, TSPAN5, TSPAN7, TSPOAP1, TSSK4, TTC34, TTC39A, TTC39B, TTK, TTLL7, TTLL9, TTYH2, TUB, TUBA4A, TUBB2A, TUSC3, TVP23A, TXK, TXNDC16, TYMS, TYRO3, UBE2C, UBE2QL1, UBE2T, UBTD1, UCHL5, UCN, UCP3, UGT8, UHRF1, ULBP2, UNC5B, UNC5CL, UPP1, UPP2, USP2, USP37, USP44, USP49, USP51, USP53, VANGL1, VASH1, VCAN, VENTX, VEPH1, VGLL3, VIPR1, VLDLR, VNN2, VSIG10L, VSTM2L, VWA1, VWA5B2, WASF1, WASF3, WDHD1, WDPCP, WDR17, WDR31, WDR72, WDR93, WFIKKN1, WNK2, WNK3, WNT11, WNT3, WNT4, WNT5A, WNT5B, WNT7B, WNT9A, WSCD1, WTIP, WWOX, XK, XKRX, XNDC1N, XPR1, XRCC2, YJEFN3, YPEL4, ZAP70, ZBTB16, ZBTB20, ZBTB21, ZBTB32, ZBTB37, ZC3H12B, ZC3H12C, ZCCHC12, ZCWPW2, ZDHHC11, ZDHHC14, ZDHHC23, ZFHX4, ZFP69B, ZFPM2, ZGLP1, ZHX3, ZKSCAN7, ZMAT3, ZMYND15, ZNF132, ZNF17, ZNF181, ZNF221, ZNF233, ZNF235, ZNF257, ZNF280B, ZNF354C, ZNF367, ZNF385D, ZNF396, ZNF460, ZNF469, ZNF480, ZNF483, ZNF519, ZNF521, ZNF527, ZNF541, ZNF546, ZNF548, ZNF565, ZNF573, ZNF593OS, ZNF594, ZNF658, ZNF660, ZNF684, ZNF699, ZNF708, ZNF732, ZNF737, ZNF765, ZNF782, ZNF805, ZNF829, ZNF843, ZNF850, ZNF862, ZNF883, ZNF891, ZRANB3, ZSCAN1, ZSCAN31, ZSCAN5A, ZXDA, ZYG11A
